Source: Rummagene, which extracts columns of genes from supplementary tables. Genes are given as human symbols even where the study used another organism, and not in the table's order.

Genes (23): TSLP, IL7, HGF, KITLG, CCL3, TNFSF12, MMP10, CXCL1, ADA, CCL20, DNER, IL18R1, TNFRSF11B, CXCL5, CXCL8, IL6, LIF, FGF21, MMP1, CXCL6, CSF1, CCL2, CCL7
Column: CTM2-13-e1232.nxml--Unnamed_0
Caption: the inflammatory phenotype of hip OA SFs was increased in patients who were obese, **1**  Summary of Olink Inflammation panel markers from heatmap. Average NPX data presented with standard deviation. Data analysed using unpaired students t‐test and one‐way ANOVA and Tukey posthoc test where *p < .05 and **p < .01CCL3TSLPLIFMCP1MCP2MCP3CXCL5IL6CXCL1CXCL6IL8SCFuPAOPGMMP10FGF21MMP1CSF1CCL20IL18R1ADATWEAKIL7Flt3LTGFB‐1HGFDNER

Genes (337): CCR10, SDR42E2, ASAH2, DUSP18, ADAM9, B4GALT7, KMT2D, ZNF576, RMND1, SUOX, DNAJC1, ZNF75D, DEFB1, ELF3, CIPC, ZNF260, EMX2, CUL9, DAAM2, CDC6, NCAM1, LRRC23, BTBD2, RNF180, ZNF689, PALB2, DNAH5, NSMCE2, AP1S1, RAB40B, ARL17A, MINDY1, GRK2, LIPT2, CTNNBL1, RRP9, TRNP1, FKBP1B, DOK6, SPEG, MTMR10, SLC4A8, SPC25, ALAS1, CMKLR2, MARCHF9, RHOU, DHX33, EMILIN2, CPS1, LEO1, CSRNP2, ANGEL1, P2RY11, TTN, CRYZ, NIPA1, RIOK2, PIK3R4, FAP, ZNF699, TMEM35A, ZNF317, SOS2, SMUG1, DHX8, NMB, HLA-DQA1, PTGS2, OPA1, ZNF670, MYEF2, TMEM160, GULP1, VRK3, LIFR, ARHGAP20, SEMA6D, BRPF1, CCDC152, CCDC93, CTIF, LRCH1, EIF4ENIF1, DDX11, KLF16, LRRC61, SLC25A26, RALGDS, LAMA5, CNNM4, CNKSR3, GIT1, RNF40, NDUFAF6, ZNF337, MAP3K4, EFHD1, CDKN3, ZNF573, MARCHF3, WWOX, GRIA1, TTC32, UBE2V1, PRELID3B, SLC13A3, AGRN, EXOC2, NINL, ZFPM2, LPCAT4, FBXL13, PARG, GNAI1, ARHGAP24, RAC2, C4orf33, ZBTB34, PDK3, ALKBH1, C9orf72, AKTIP, CHD1L, PAMR1, CREB3, CTBS, PALM, NRIP2, ANKRD65, DOCK2, PLK4, DCAF4, WDR25, LACTB2, TBC1D9, MTERF1, CASP1, B4GALT3, LTB4R, ATG4A, ZNF777, ATF7IP2, UBFD1, ZSCAN5A, SULT1A3, AGBL2, ST6GALNAC5, PLEKHH2, SLC5A6, MGME1, SPG11, AP4S1, LGALS9, EDEM2, ANKRD13D, GLB1L, GALNT11, CDA, SLC41A2, CRISPLD1, FSBP, PTPRD, ARHGAP32, PIGA, SLC2A6, DCLK1, SLC22A4, ZNF808, SNX29, NAB1, TBCK, TTC21A, MASTL, UBXN2B, BTD, GRIPAP1, MTHFD2L, NCAPD3, SLF1, MX2, SPTLC3, ZMAT5, ERCC8, AMIGO2, RABIF, HAUS3, CTC1, DEDD2, C5orf46, CCSAP, PSMG1, PTN, PDCD6, POMT2, CAVIN2, LYPLAL1, SH2B1, RINT1, SACK1G, ZNF865, BEST1, TBC1D25, TLCD3A, ABHD14A-ACY1, TCAIM, GLI2, ZSCAN20, MOAP1, PYCR3, CFAP70, ZNF570, STARD4, ZSWIM8, RBPMS2, ZNF514, TUBGCP5, ZNF408, ERMP1, NAGA, GRAMD1A, ARL6IP6, ASTN2, INHBB, TARBP1, CYB5D2, UTP15, LY6K, DDR1, CACNA1C, RBM4, PNKD, B3GNT2, PBLD, AIRIM, ZNF736, GPR180, SRXN1, TMEM132A, DCP2, TTC9, NXT2, MAP3K11, DVL2, FCGR3A, PSPC1, MET, ZNF600, ZKSCAN7, BTG2, DPH7, RPAIN, ROGDI, COQ3, SLC25A46, TOMM5, ERV3-1, WDR46, PRRC2B, VIT, GIGYF1, SLC25A14, DMAC2L, PCDHGA10, PSPN, SLC7A8, MINDY4, TESK1, NAXD, TK2, ZNF879, HACD2, ELOVL3, GTPBP1, PPIB, HHIPL1, TRMU, VPS37B, EFHB, CHST11, RNASEH2B, NRBF2, LRRC8C, ULBP3, DDX39B, TRIP13, SAP130, DOK5, DUSP2, PEX6, PIP5K1C, PHF1, UBE2S, DNASE1L1, FABP3, ZBTB16, CHRDL2, RAD54B, AGK, CTH, SMYD3, NOL10, INPP5A, HERPUD2, ARL17B, MTFR1, TFEB, AGBL5, HIRA, BAG1, FASTKD3, USP13, SNAPC4, DGKZ, THNSL1, PIGV, PQBP1, CAPN10, BBS9, OCEL1, LRMDA, PABPN1, BOLA2-SMG1P6, KHDC4, SPOPL, KIF2C, CRAT, POLRMT, ZNF780A, ZC3H8, RGS2, MED25, ZFP30, MICALL1, GCFC2, SIAE, KLHDC1
Column: CTM2-13-e1232-s002.xlsx-Table_S1_-_Obesity_DEGs-Gene
Caption: 416 DEGs (defined as ±1.5‐fold change, p < .05) were identified (Figure 2A, Table **S1**)  Supporting Information  Click here for additional data file

Genes (470): SATB2, CCDC3, HECTD4, FAM107A, SCUBE3, ADGRD1, PPP1R21, MGRN1, ZNF280D, HOXC8, ABI3BP, QDPR, C11orf96, CD82, PARD3B, MAPK13, TLE4, DNAL4, PSMD10, CCL13, SVIP, ZNF609, GPM6B, RBP4, PHLDB2, GPC2, KIAA1958, SLIT3, KCND2, GSDMB, MAFK, ERI2, PIGU, CCDC184, HABP4, FAM53C, SYT15, BAG1, GALNT16, ZNF438, SIRT6, C3, AADAT, HCLS1, HOXA11, ELP4, SNX21, FIBIN, ANKRD9, ACBD6, SIN3B, GEM, FYCO1, SNX25, GXYLT2, HEMK1, HGF, SCARF2, NR1H3, PIM1, NLGN4X, BOK, AK5, ABCC12, LSM10, GDPD5, PPAT, PILRA, MRTFB, NHERF1, RNPC3, SGO2, SDC3, ZNF304, ELP1, RGPD2, DNAH1, SLC9A5, LAMC2, IGF2BP2, TSLIG2, IMPACT, HTRA3, SHPK, YRDC, LRRTM2, KNL1, GDF10, TGFBRAP1, CILP2, SREBF1, SCN3A, PHLDA3, ASCC2, FBF1, ATOSB, METTL4, HOXC11, PRRT2, GCLC, B3GALNT2, TYW1, KATNA1, CDC50B, PGF, ANXA8, ARHGEF19, CHFR, TRMT61A, RNF220, MAP3K11, SAMD12, METTL3, HOXD11, TSTD1, SIN3A, AKR1C4, SPRED1, MMACHC, GNA13, FOXP2, DNAJC1, TRMO, EFCAB13, MARK4, SH3BP5L, SNRNP35, PTK2B, KIF14, LRRC8A, CYBB, PLCL2, ALG14, B9D2, PIK3CA, RNF32, WASHC4, FGFR2, CSTA, JADE3, ZNF362, PGGT1B, ESCO2, VPS9D1, CCDC22, CIAO3, VWA8, NDUFAF4, KIAA1671, ZNF285, SHLD3, POMT2, IRAK3, ZBTB37, CSKMT, MAP2, CTPS2, BRD9, NRN1, TGIF1, GAREM1, CCDC110, ZNF594, SLCO3A1, BTN3A2, TSHZ2, C16orf46, IRX6, ZDHHC11, TPST1, UFSP1, ABCA10, CARD9, LYN, QTRT1, H3-7, CLEC11A, JMJD7-PLA2G4B, B3GALT9, DUSP4, KLHL24, STARD9, TMEM140, KIF23, WDR76, MRPS28, GPR137C, BTBD19, CCDC30, NOD1, WDR25, SANBR, MT1A, CCDC34, RAMACL, HDIP1, STEAP4, CXCL5, RETREG3, FERMT1, KATNAL1, KAT8, WDR91, SMIM19, MARCHF3, MIER3, F2RL2, ZNF747, TLCD1, RNF126, HERC6, MASTL, MED14, ZNF229, NETO2, ILRUN, CNOT6, ZNHIT2, CACNA2D3, ZNF783, IL15RA, SLC9B2, CENPH, ZNF692, UBE2J1, NPR2, SLX9, SHROOM3, RAMAC, DEF8, MCM8, CCDC125, SMAD9, COA6, TNFAIP6, CEP152, DNM3, TK1, SLC24A1, MELTF, ELP6, NCAPG2, SNX30, PTGFR, PMS2, ATPSCKMT, TMEM182, TRANK1, PCSK7, ERMN, ARL9, RRM2, TIGD1, FZD4, ZNF34, ZNF480, ZNF439, SPDYE9, RFXANK, MCOLN1, PRELID3A, BRCA2, SARS2, HOXC6, PUS10, CCDC200, EHD3, FDX2, TBX5, PTGR1, ISY1, PITX1, APOL1, AFTPH, EZH2, HIKESHI, HSCB, PAK3, CLDND2, SALL2, GLIS1, IKZF2, MIOS, STK3, PLEKHG2, DIP2C, LRRC57, ETFBKMT, ARHGAP44, CENPW, XPO5, PSMA5, NGF, INSYN2B, RPAP1, PDCD2, TOP2A, RINL, SDHD, IL33, TAB2, OLFM2, CLDND1, KIF11, LRRC37A, KNSTRN, ASB13, CA9, NCOA3, CCSAP, TMEM196, GDF5, RGS4, PIK3CD, CORO1B, NACA2, TOP1MT, MEAK7, ABTB1, ADCY2, IGF1, PLD1, FMNL3, SNRK, ZNF318, ARSG, NDC80, ETHE1, ALG1, SPDYE8, PAQR3, AIFM2, HOXC10, H2AC20, INO80C, NECAP1, MED26, NT5DC2, HMMR, HEG1, RECQL, C20orf96, RAP2C, APOC1, USP42, SP110, PRMT7, ACADSB, SPOUT1, SAMD11, DENND4C, GTF2B, ANLN, FNTB, ZNF620, PPP1R37, FGGY, SOX6, CCDC120, CYTH1, EDN1, CDAN1, KRT17, ATP6V1G2, ACTMAP, ADSL, PKDCC, CCDC157, ANKRD13B, ETV7, EEFSEC, SPATA7, PQBP1, RFXAP, TRADD, GPR137B, PUS7, MARCHF2, ARK2N, TAOK2, SDHAF3, ZNF688, TRAF7, ATP6V0D1, PBK, BTN3A3, POLR3E, TIGD5, RP9, STK11, NUDT4B, CREB5, EFHD1, LY6K, HSBP1L1, SPDYE10, ZNF420, CENPE, TMEM267, PPP1R13L, SEMA6C, DENND3, IFI44, INPP5B, PANX1, ST8SIA1, LFNG, CMIP, CTSA, IGSF3, NFKBID, KCNA4, ZNF181, LY75, SHANK1, URGCP, DHX34, ZNF557, ZSCAN12, NR4A2, AP3B2, CYBC1, TWIST2, IFIT3, DIAPH3, ZIC2, HOXA5, PRDM16, DMD, ARHGAP17, HLA-DPA1, TOB1, MFAP4, SERPINA5, DUS2, GUCY1A2, HAND2, PUS3, SHOX2, B3GAT3, NANOS1, HTR2B, H4C12, PLCD1, GZF1, DNAJA4, NOXA1, TNFRSF14, CKAP2L, ALDH1A1, CDC45, LNPEP, MEIS2, CERS6, IRF2, CRTAC1, POU2F1, AGT, MANSC1, TRPA1, MARVELD2, SMIM1, TMEM81, NOP58, ULBP1, TCF19, ADAMTSL5, HOXC9, SYNDIG1, CD74
Column: CTM2-13-e1232-s002.xlsx-Table_S2_-_Loading_DEGs-Gene
Caption: 416 DEGs (defined as ±1.5‐fold change, p < .05) were identified (Figure 2A, Table **S1**)  Supporting Information  Click here for additional data file

Genes (387): ATPSCKMT, TFPI2, PHLDB3, ZNF615, GSDMB, PAG1, RWDD3, RGS4, MAD2L1, XPNPEP2, EFNA1, ZNF583, SLC22A4, DEPDC1, GTF2B, IQGAP3, NDC80, LVRN, IL1B, TMEM176B, RAET1E, CCL11, GLIS1, ZNF18, TNFSF10, ZNF718, GPR137B, TBX4, SKA3, CCDC24, ASF1B, SNX30, SLC11A1, YRDC, UHRF1, MEIS2, HSBP1L1, METRNL, KIAA2012, GRK3, ZNF658, HSPB3, CEP152, CXCL5, C18orf32, URGCP, PPP1CA, SEMA4D, MMP9, IRX1, CERS4, MT1H, H2BC5, PELI1, BDKRB1, AMDHD2, ZNF300, ANLN, CXCL6, RPSA2, SNAPC4, ZNF540, HLA-E, LRRC37B, DNAJC9, KYNU, AKAP19, VAV3, AFF2, MS4A7, RAVER2, KNTC1, EFNB1, FERMT1, CDC45, WDR76, H1-1, ADGRG2, CENPN, CENPM, TMEM196, TOP2A, CXCL8, FBXO6, FAM149A, BAALC, GTSE1, CRADD, FAM117B, JADE3, SGSH, DYNLRB2, ZNF599, HSD11B1, GRAMD1B, PARPBP, CCNA2, ZNF646, FAXC, C3AR1, SPRY4, TRMT61A, ZNF485, LRP3, CD84, DUS2, ZFP14, PI4KA, MT1F, CDC20, SEC61A2, C5AR1, BMP2K, MEOX1, TP63, TDRD1, RNASEK, FGF9, SCUBE3, SLC24A1, CMTM8, IL20RB, CNNM2, LIG1, INSYN2B, EZH2, TRPM3, CD163, CA9, STXBP6, EPB41L3, SCML1, HOXD11, MMACHC, MTBP, TK1, TMED6, HLA-B, DLGAP5, POM121, PC, ITGB3, IGFBP2, TNFSF12, INPP4B, MT1A, ZFYVE21, G0S2, PRDM1, CYTH1, FCER1G, C5AR2, CARD16, SPDYE3, FABP5, AMER1, PRRG3, SLC1A7, HSF2BP, SIX4, ACACA, PRDM16, NME2, PUS10, GNG7, CDCA8, LRRCC1, SCUBE2, SOX11, ZNF630, KIF11, NFE2L3, CDC6, SHPK, CKAP2L, ZNF773, HOXB2, NCAM2, IGDCC4, EFHD1, S100A8, CNIH3, GINS2, MTF2, TET3, PFKFB4, EDNRB, C14orf39, CCDC110, FAM177B, EFR3B, CXCL2, C11orf96, ARL9, FRRS1L, TUBA1B, NBPF15, FCGR3A, STEAP4, IFIT1, TRPA1, TRIM62, TFAP2A, SLC3A1, AADAT, PF4V1, CCDC74A, HERC6, GEN1, KAT8, CRMP1, MARK4, PI16, SDHAF3, IRX6, CENPE, SIMC1, TMEM132B, MIER3, HCLS1, LAMB3, TNFAIP6, PLEK, ZNF322, MAPK7, CD83, IL15RA, GALNT3, DEF8, FCGR2A, IQCH, LAPTM5, LRWD1, GGA3, GLIPR1L2, CHST2, ADCK2, MROH8, LRRTM2, TMEM144, ZNF276, PIH1D2, NATD1, BCL2, HOXC11, GNAL, ADAMTS13, PCSK6, CCL13, TMEM185A, BAIAP2, ZNF624, PLXNC1, ZNF626, PIGA, PRCD, RAB9B, BEND7, AP3B2, ZNF573, BRCA2, SHCBP1, WDR91, MELTF, RAD52, XRCC2, ALDH1A1, ORC1, KCNA4, TUB, EPHB2, METTL4, C1QA, C9orf72, TUBGCP3, MCEE, PDE7A, RBP4, FANCB, B3GAT3, KIAA1755, MORC2, ZNF19, FUOM, RND2, AURKB, CYBB, CFAP69, AFAP1L1, B3GALT9, CPNE5, MATCAP1, RGS20, IFI27, CRTAC1, CCDC158, RAB42, THAP10, GLYCTK, ZHX1-C8orf76, CHD7, ULBP1, PSMC3IP, MND1, NETO2, LRRC73, TMEM176A, RGS17, NR1H3, CCNE1, SLC66A1, TAF5, PHF7, CACNB2, MCM8, IL6, TSHZ2, SPP1, FBXO32, ZNF823, IFI44, RNASE1, CACNA2D4, CNTN3, CCNF, CYP46A1, RFXANK, PITX1, RPAP1, NR4A3, ZNF783, PCLAF, TFEB, MARVELD2, ZNF736, HAUS7, CXCL1, MRC1, STRADB, FKBP1C, STX3, PASK, HYAL1, CYBC1, ARSG, GUCY1A2, RANBP9, SHROOM4, AHCYL2, KIF14, KIF15, ASPN, INTS8, C1QB, S100A9, ARG2, IL10RB, TYROBP, DUOX1, PLEKHG2, C11orf71, HDDC3, SAMD15, SPICE1, SLC25A27, PRKN, PDLIM3, GDF5, CDT1, B9D2, IL33, PUSL1, CCL19, HMMR, E2F1, ASF1A, HDHD3, LRR1, CRABP2, ZNF484, MCOLN1, EXO1, PPP1R14A, STK32B, ABRACL, MSR1, NACC1
Column: CTM2-13-e1232-s002.xlsx-Table_S3_-_hand-Unnamed_0
Caption: 416 DEGs (defined as ±1.5‐fold change, p < .05) were identified (Figure 2A, Table **S1**)  Supporting Information  Click here for additional data file

Genes (496): MICAL1, DNAJB7, CNTROB, ALKBH4, KIF11, PRTFDC1, SGO2, VTI1A, EIF4E, RAVER2, CDYL2, DHX32, KALRN, H1-5, FAM53B, PNKD, TMEM268, CIT, BICRA, DCAF4, ZNF669, ABCB7, IKBKE, C12orf76, AFG1L, FMO2, ADA2, PALB2, ATP6V1B2, RPL39L, TTC38, MAP3K4, BIRC5, KLHL13, KTI12, SLC36A4, ELMO1, PC, TRAPPC13, TLR4, PDHB, MRPL48, ATF7IP2, SRP68, AKAP13, ABCC9, DNAAF5, ASPA, ACSL5, PI4KA, DRC9, STK4, MAP2, MX2, NTRK2, UQCC3, GSTM5, WDR35, IKZF5, RNF135, STXBP1, PPP1R3B, PHF21A, AFDN, DGKI, ZNF385B, EYA4, ABCA1, CCDC149, TMEM176A, RBM34, WWC1, RECK, GSDMB, BTBD1, ANKRD29, KLC4, ZNF229, ZNF71, PTK2, KCTD17, MAFK, PPARA, CHD1, FUNDC2, DCLRE1B, ARMCX5, ELF3, ZNF230, HAUS8, RAB36, BRCA2, SRSF9, MDM4, KIF9, PRKAR2B, ZNF354A, USP18, SAP130, USP49, RPP38, WDR44, BIK, FAM133B, FLRT2, GGH, PSPN, GAN, C5, ABI1, RTN4RL1, ESYT1, NDUFAF2, PRICKLE2, TNS2, PTPMT1, TWNK, UBE2W, REP15, FAM50B, KLHL21, CTIF, SERGEF, SIM2, ARK2N, ITIH5, ARMC5, TGFBR3, AVEN, PIERCE1, GSTA4, GPR180, ARL8A, RIDA, ZNF385A, DSCC1, AMY2B, ZNF525, PPP1R15B, COQ10A, NDRG4, FBH1, ZNF154, ENKD1, ZNF19, KLHDC8B, ZFP1, APEX1, NAALADL1, NES, FAM178B, FAM90A1, AFF1, STEAP4, C1orf56, SYDE2, TTLL5, GPSM1, SFT2D2, CHIC2, EXD2, C19orf44, TYW2, PELI2, MESP2, GNL1, IRF9, MTMR9, ARG2, SIRT5, PTPRD, KCNQ3, HNRNPH2, CARD9, SGMS2, TRMT9B, AMPH, SRRD, CDKN2C, SPON2, HIVEP2, ZNF696, MUC1, TAB3, SHC4, RACGAP1, GINS3, CCL28, SSX2IP, ABHD8, PTCH1, COL4A4, COPS3, RAB17, SLC35D2, MMP16, SLC25A14, SPINK13, SGF29, GSTZ1, KLHL36, ODAD4, BCKDHB, ZNF431, SYPL1, DCAF8, ABCB8, BDH2, LY6E, NLRC5, ENO2, POLR2I, WTIP, AKAP3, CACNA1C, SDE2, ARC, ID3, IPO4, TMEM198, CEP57, TOR1B, ERAL1, ENTR1, CORO2B, TAF10, TRIM52, CCDC148, CNFN, ZNF280C, CFAP221, CWC22, MTMR14, ALDH2, PRKAB1, PCYT2, CIART, ELFN1, TANC2, SCLT1, POLK, LNX2, GYG2, NAGS, KDM3A, SMPD3, FAAP24, DACT3, PLEKHJ1, PTGS1, COG7, CEP68, PSMA6, CHPT1, TDRD3, CEP19, ZW10, NBPF1, ZNF691, CLK2, CDAN1, CCSAP, PRPF8, NLK, MYEOV, DTWD2, WIPF2, RPUSD4, ZBTB45, ZNF624, WASHC3, FAM185A, NDNF, PFDN1, MPHOSPH9, PITRM1, FAM167A, HPS5, LRRC34, LBP, ACO2, IMPA2, ZBTB24, TBC1D4, POLA2, CEMIP2, NOM1, FAM117A, PRMT3, GBP3, INPP5B, SLC2A5, NUP62, GPATCH3, CCM2, PTPDC1, ITPKC, TRPM4, RPUSD3, NOAZFP, SIRT6, KLF5, PKDCC, FLAD1, HERC5, NCAPD3, CNOT6L, MED31, AP3M1, TMEM69, INAFM2, TAB1, TRMU, CAMK2G, LIMK2, SRPRA, LRRK2, PDCL3, SAXO6, ZBTB3, MASP1, NPTXR, NBPF26, VSIG10, ZNF576, SLC25A35, ZNG1A, DPH2, TMEM86A, PEG10, MAGI2, RAB30, GRIA1, TTLL7, LCA5, SLC25A46, PSD4, OSTF1, H2AC25, TMEM121, KRIT1, ABCA5, HLA-A, PRMT2IP, TRIB3, DOK6, FAM219A, DENND10, CCNB2, NFYA, RBPMS2, SLC40A1, ARHGAP24, TSTD2, NKAPD1, GUF1, C11orf87, EFS, ZNF317, RHBDD1, PLAGL2, PDK1, ACAD10, CACNA2D4, KBTBD7, TEX22, HOXA5, DUSP4, SUGT1, LIMS1, ZNF814, BCAS2, CFAP69, ZNF619, KCNJ8, NRF1, ZKSCAN7, PLXNB1, MBIP, HOXA11, ANKRD36, NMRAL1, MAN2A2, GSTM3, EVA1A, PSEN2, PHLPP1, MSX1, WDR26, KCTD15, RAP2A, TPRG1, CACNB3, B3GAT3, ATG101, GALNT12, HYOU1, ETV1, ATXN2L, C21orf58, CENPL, OSBPL7, AVL9, APCDD1L, PTGFR, GEN1, IFT140, RAF1, CNNM4, MCC, BMPER, ZBTB5, AMIGO2, ZNF585B, COQ3, CAPRIN2, SPACA9, PGAP2, TRAPPC9, TAPBP, DISP2, KCTD13, RAPGEF6, STK11IP, IRF2BP1, RMC1, ZNF274, IL11, RFT1, PCDHA12, RAB42, CPSF7, MYL11, BRINP1, SPATA20, NHLRC3, ZNF10, NREP, ZNF91, MT1M, ADAMTS7, F8A1, FILIP1L, LRRC61, GRK5, EXOC2, SDC2, PLEKHM3, SOX9, MADD, TBCD, PBLD, NOL4L, IGF1R, BMP8A, PAQR8, HARBI1, METTL17, C10orf143, ACOT1, RTN4IP1, DDB2, KIF16B, SGCA, BNIP3, KCTD7, CCDC24, LRRC8D, PHLPP2, DNAJA4, RNF41, ZNF17, SLC2A13, GRPEL2, TMEM59L, BST2, SSPN, CCNA2, IRAK4, LAMA1, MNMIP1, RHOJ, CTH, CCDC121, L3MBTL3, SMOC1, SYNE2, PM20D2, CARD16, NAA40, DET1, NPTX1, FAM76A, ANKRD65, SOX5, MROH8
Column: CTM2-13-e1232-s002.xlsx-Table_S4_-_hip-Unnamed_0
Caption: 416 DEGs (defined as ±1.5‐fold change, p < .05) were identified (Figure 2A, Table **S1**)  Supporting Information  Click here for additional data file

Genes (535): LINS1, KALRN, ACOT13, EMC9, PCDHGA5, KAT2B, GRAMD1A, TSPAN15, ALMS1, MAGEH1, AK9, VDAC2, APPL2, TMEM234, SLC35F6, RITA1, MCM10, CDYL2, BBS5, SCARB1, TSPOAP1, EPOR, RRP36, ELF3, CCDC28B, SLF2, ZNF519, CEP63, ZNF195, AMPD2, CHMP6, CCDC77, LYSMD1, GLI3, RILPL1, GPD1L, PIP4P1, DNAJA2, NUDCD1, TTLL5, GFER, ZNF440, DMTF1, TSPAN31, PCSK7, SOX5, HES1, LASP1, RASD1, PGBD2, SIX4, TK1, SHCBP1, HSD11B1, FIGNL1, SCRN2, IKBKG, DRC4, CCDC138, HR, ZNF774, STARD4, NBPF3, JHY, FCHSD2, ZNF350, MRM3, CLDN7, SAP30L, SLC41A2, RGS20, SAMD3, RHNO1, SUSD2, ZNF208, SDR42E2, TPRA1, ZNF660, KDM1B, ZNF567, DUS2, ADH1B, PARP11, ST3GAL3, ZBTB49, RNF227, RND3, TREM1, PPP3CC, ZNF738, ACVR2B, TCAIM, NBPF14, CDKN2B, RAI2, CSRNP1, PRMT7, CXCL9, GAS2, CTNNBL1, ERG, VAX2, AP3M1, SUOX, CPSF6, RNF144B, ZKSCAN7, TMEM38B, UQCC6, KLHL23, GDPD1, ZNF573, VSTM2L, ZNF614, CLP1, CDK20, UBE2C, DHRS12, SLC29A2, GGH, NHSL1, DHX58, ZNF587B, DHX32, PHF20L1, ELAPOR2, A2M, DEFB1, TLR6, MARCKSL1, IFT38, CACNB2, LMTK2, SPIN2B, TMEM60, BMP8A, ZNF92, INHBB, MFGE8, KIF13B, SPATA6, CCT6B, CCDC93, FGF1, TTC27, ALPK1, MIER3, VLDLR, SLC35C1, SLC16A1, LZTR1, MAP1LC3B2, RBM4, C2orf92, ZBTB2, RABGGTA, ZMAT5, DHX38, LAMC2, CSNK2A3, ZNF615, BLTP3B, PDGFA, GTPBP2, PLBD1, CCDC18, UGGT1, FBXO5, MT1H, ALDH1A3, SWT1, EDN1, TBCEL, NRG1, PCGF6, TMEM141, FAM171A1, C11orf65, RALGAPA2, MT1G, ARHGAP12, HAUS1, ITGA8, ZBTB48, ZBTB44, RFX5, RDH14, PCDHB15, ABLIM1, M6PR, TMEM240, BLOC1S1, RCAN1, NUDT9, EVI5L, AIRIM, RXFP1, MBLAC1, FBXO48, AKAP6, FUT1, IRF1, ZCCHC14, RFC2, SDC1, IFTAP, PIK3R2, TMEM175, DEPDC7, COPG2, ACO2, CCSAP, CHSY3, C10orf88, NATD1, ZNF225, TMEM35A, FBXO11, BROX, TMEM233, MSH3, PAK1IP1, IL26, ARHGAP19, SCAI, CX3CL1, GBGT1, ZNF718, TSHZ3, PDE3B, SLC25A51, KCNMA1, ALPL, SLC25A41, TENT2, ZNF418, DPT, MGME1, CCZ1, VRK1, TTC32, ZNF570, MRPS17, CNOT1, PTAR1, ACYP2, DPP4, PRELID2, TUBE1, BET1L, MSH4, DHCR7, DNMT3A, ERMP1, SCN2A, BDKRB1, ANKRD2, FBXL3, ANKRD44, AP2A2, KPNA1, RAB3IP, NAPB, KLHDC4, SLC9A6, FSBP, SPIN4, RNFT1, CMYA5, ATL2, ANKRD36B, PRSS3, RRAGC, BCAM, VWA8, USP31, CYP11A1, FBXO38, ARHGAP11A, FAM20A, TGIF2, PTPRF, PRPF8, CLUH, RAB6B, HSD3B7, CRYGS, ISG15, UTS2B, CDCA3, KYNU, ENGASE, STXBP3, ADAMTS12, MINDY1, SHROOM1, FBXO6, CENPS, MIEF1, HUS1, MME, KIF2C, CKAP2, B4GALT6, EIF4ENIF1, EIF2B2, ZNF18, ZNF337, VIT, DSEL, FRAT1, SLC25A15, TAF6, FARSB, ZNF439, AUH, CD2AP, PALB2, ABHD5, DDX55, MAP3K11, KIAA1614, DENND2D, MFAP2, ZNF324B, SLC35F2, HACE1, CLIP2, SLC13A3, COMP, TFAP4, SACK1G, CTBS, CNKSR3, HSPB6, PBK, OPA1, CSGALNACT2, RHOU, GTPBP1, ZNF592, LRRC8C, NRBF2, DUSP2, INTS8, EXTL3, APBB2, TLR5, FRMD4B, NEIL3, ZNF629, CXCL8, SPAG1, ITGA11, FAP, ARMC2, DMKN, GPHN, SAR1B, BMF, PPID, ZNF408, ARNT2, S1PR3, ABI1, TAF10, ZNF396, GFPT2, HHIPL2, MTFMT, CGRRF1, RPP38, RBPMS2, SIRT1, TDRD1, SHISA4, KCNK6, HARBI1, ZNF724, CACNA1C, TUB, SLC7A7, PLEKHM3, ZC3H3, CPNE8, LRP4, CXCL6, ORC5, RASSF9, LHPP, CSPG4, KLHL11, UBASH3B, BTAF1, CILP2, SPEG, DEGS1, RAB3A, NRF1, DBF4, TMEM168, ADGRA3, IRX2, SPC24, ZNF587, AFG2B, FGFBP3, ERG28, FBP1, GGCX, FGF9, PIGU, WDR76, ITPR3, GDPD3, GNB5, RNF144A, WIPF2, KCNQ3, DSP, PLAGL2, ZNF765, MIER2, NDUFB6, IREB2, RIN1, TFPI2, ZFP69B, HOOK2, ACAN, ABCC2, SMG5, ADAM17, TECR, SERPINB8, PLCL1, L3MBTL2, HIC1, MNMIP1, COXFA4L3, RAB40A, ZNF354A, GPR153, ZNF415, VPS50, RELL1, SYNGR3, C11orf87, TET1, UTP20, PTPDC1, CSNK2A2, UBA5, LASP1NB, EIF5AL1, ZDHHC21, LRFN4, WDR74, GAP43, RABGEF1, SLC7A8, MANEA, FNDC10, ZNF441, ZNF329, PSMB3, DEDD2, ABCA4, EVL, PHEX, ASB1, GRK3, ZNF736, HECTD2, EPHB4, PRXL2A, TXNL4B, APOD, CCDC106, DNAH7, EFHB, CIT, PCNX2, VWA5A, HBEGF, STEAP1B, GOLGA8B, LMO2, ZNF589, PHACTR1, NT5DC3, ALDH1B1, UBE2D4, PXMP2, TIGD2, MTX3, PRG4, CENPM, MCMDC2, STYXL1, SLC22A23, IBA57, DCUN1D2, NR3C2, TUBA1C, GFOD1, EXPH5, GARIN1A, MAB21L1, NEDD4, SDE2, GRAMD2B, B4GAT1, RCE1, MAFB, SCG2, MCRIP2, SERPINA5, HSD17B6, FAM133A, ZNF525, BMS1, MYLK, KRI1, TMEM94, LAMA5, TAPBP, THNSL1, FLAD1, SCUBE3, NCOA1, PPP1R3D, LMO3, RAB11FIP1, MTFR1
Column: CTM2-13-e1232-s002.xlsx-Table_S5_-_knee-Unnamed_0
Caption: 416 DEGs (defined as ±1.5‐fold change, p < .05) were identified (Figure 2A, Table **S1**)  Supporting Information  Click here for additional data file

Paper: PMC10068310 (part 1 of 2)
